Paper: PMC12674279
Gene lists read by software from the paper's tables and supplementary files (Rummagene). Names were converted to human gene symbols, whatever the organism studied; row order is not kept.

Column: LABT_A_2446251_SM0151.xlsx-Sheet1-Unnamed_5
Genes (227): ABHD4 ACSBG2 ADCY9 ADGRD1 ADORA2A AIF1 APEX1 APOM ARHGEF11 ARHGEF40 ASXL1 ATAT1 ATP1A3 ATP6V0E2 AXDND1 BEST1 BLOC1S1 C2 C6orf136 CACNA1E CADPS CARMIL1 CASP14 CBFA2T2 CBR4 CCDC93 CCDC97 CEACAM19 CEP170 CFAP77 CHRM5 CLASP1 CLDN16 CNTNAP4 COL15A1 COL24A1 COPZ1 CSNK2B CTSV CYP2J2 CYP2W1 DCC DDR1 DDX41 DDX60L DEFA1 DLL1 DNAH5 DNMT3B DOK3 EBNA1BP2 EIF2A EMC4 EOMES EP400 ETV3 EVI5 FAM193B FAM20C FLVCR2 FRMD3 FZD10 GALNT12 GDF11 GIMAP7 GIMAP8 GLP1R GPAT2 GPC5 GRSF1 GTF2H4 H1-10 H2BC1 HNRNPA1 HNRNPU HNRNPUL1 HPF1 HSPA1A IL36G IRX5 IRX6 ITGB8 JAKMIP1 JAKMIP2 KIAA1958 KLF13 KLHL22 KRABD3 KRT20 KSR1 LANCL2 LRBA LRP10 LRP5 LRRC61 LST1 LTA LY6G5B LY6G6D LY6G6F MAPK4 MAPRE1 METTL17 MMP14 MPIG6B MRPL52 MRPS6 MRRF MUC21 NAV1 NCKAP1L NECTIN2 NEK1 NEUROD4 NFKBIL1 NUTM1 OR10A7 OR10K1 OR10K2 OR10T2 OR10X1 OR1J2 OR2J1 OR2J3 OR4E2 OR4N2 OR4Q3 OR5AP2 OR6C1 OR6C6 OR6C65 OR6P1 OR6Y1 OR7C2 OR8H1 OR8I2 OR8J2 OR8U9 OR9G1 OXA1L PABPC4 PDLIM1 PGLYRP3 PGLYRP4 PHLPP1 PIWIL1 PPIF PRKCQ PRKG1 PRMT8 PRRC2A PRSS12 PSD4 PSMB1 PTGS1 PTH2R PUS1 RAB21 RAB7A RACK1 RALGPS1 RASEF RDH5 REM2 REPIN1 RGS5 RGSL1 RIMS2 RNASE10 RNASE4 RNASE6 RPGRIP1 RPS6KB1 RYR3 SAPCD1 SCARF2 SCGN SCN8A SEC24D SELENOT SH3RF1 SIGLEC15 SKIC2 SLC17A4 SLC2A10 SLC39A2 SLIT1 SNX4 SOAT1 SPAG17 SPINK1 SPOCK3 SPRR2G SPTA1 SPTLC1 SSC4D SYCE1 SYDE1 TCF19 TEKTL1 TFCP2L1 TLE1 TMEM117 TMEM192 TMEM253 TMEM91 TMT1B TNF TOX4 TPPP2 TRIM52 TRIM7 TTC9 TTLL5 TUBB ULK1 UPF3A VARS2 WHR1 XPNPEP3 ZMIZ1 ZNF391 ZNF618 ZNF775 ZNF804B ZNF862 ZNHIT6

Column: LABT_A_2446251_SM0145.xls-Sheet1-Unnamed_5
Genes (160): ABHD4 ACSBG2 ADORA2A AIF1 ANAPC15 ANG APEX1 APOM ARAP1 ARHGEF11 ARHGEF40 ATAT1 AXDND1 BCKDHA BLOC1S1 C2 C6orf136 CACNA1E CADPS CARMIL1 CASP14 CBFA2T2 CBR4 CCDC97 CEP170 CFAP77 CFB CHRM5 CLASP1 CLDN16 CLPB COL15A1 COL24A1 COPZ1 CYP2W1 DDR1 DDX41 DDX60 DDX60L DEFA1 DEFA5 DNAH5 DNMT3B EBNA1BP2 EIF2A EMC4 EOMES ETV3 ETV3L FAM168A FAM193B FRMD3 FZD10 GALNT12 GDF11 GIMAP8 GPAT2 GRAMD1B GTF2H4 H1-10 HNRNPA1 HNRNPUL1 HPF1 HSPA1A IRX6 ITGB8 KIAA1958 KLF13 KLHL22 KRABD3 KRT20 LAMTOR1 LRP10 LRRC61 LST1 MARCHF1 MCCD1 METTL17 MMP14 MRPL52 MRRF MSH5 NCKAP1L NEK1 NEUROD4 NFKBIL1 NUMA1 NUTM1 OR10A7 OR4E2 OR4K15 OR4Q3 OR6C1 OR8H1 OXA1L PDE1B PDE2A PHOX2A PIWIL1 PRKCQ PRRC2A PRSS12 PSD4 PSMB11 PTGS1 RAB7A RAE1 RDH5 REM2 REPIN1 RGS5 RGSL1 RNASE10 RNASE4 RNASE6 RNF5 RPGRIP1 RYR3 SAPCD1 SCARF2 SCGN SEC24D SELENOT SH3RF1 SKIC2 SLC17A4 SLC2A10 SLC39A2 SLIT1 SNX30 SNX4 SOAT1 SPECC1L SPOCK3 SPTA1 SPTLC1 STARD10 STARD3NL SYDE1 TCF19 TEKTL1 TFCP2L1 THAP7 TLE1 TMEM192 TMEM200A TMEM253 TMEM91 TMT1B TNF TOX4 TPPP2 TUBB UPB1 UPF3A VARS2 WHR1 ZFP91 ZNF391 ZNF862
